Source: Rummagene, which extracts columns of genes from supplementary tables. Genes are given as human symbols even where the study used another organism, and not in the table's order.

Genes (10): SLC25A37, RBBP8, STUB1, DDX11, MDM2, PPARG, TICRR, NME2, UBTF, DNA2
Column: 13018_2023_Article_3871.nxml--Gene
Caption: 55 proteins and 58 edges were obtained with a cutoff value of credibility > 0.**4**  The degree values of top ten hub genesPPARGMDM2DNA2STUB1UBTFSLC25A37TICRRRBBP8DDX11NME2

Genes (19): NEK9, FAHD1, CCDC124, HBA1, PAMR1, VASN, PMS2, HAT1, ASCC3, PPARG, MTARC1, MCM3AP, MIF, OGDH, RBBP8, NELFB, KIF20A, SYNE3, SIK1
Column: 13018_2023_Article_3871.nxml--Gene_name
Caption: 55 proteins and 58 edges were obtained with a cutoff value of credibility > 0.**4**  The degree values of top ten hub genesPPARGMDM2DNA2STUB1UBTFSLC25A37TICRRRBBP8DDX11NME2

Paper: PMC10228101
